Gene lists read by software from the paper's tables and supplementary files (Rummagene). Names were converted to human gene symbols, whatever the organism studied; row order is not kept.

Genes (10): JAK1 GRM7 ZWINT DNAH5 ZCCHC2 CCSER1 BHLHE40 ZNF618 CELF2 KIAA1217
Column: v1.xml-Table_2-Nearest_Gene

Paper: PMC8035220
